Paper: PMC8215613
Source: Rummagene, which extracts columns of genes from supplementary tables. Genes are given as human symbols even where the study used another organism, and not in the table's order.

Column: Table1.XLSX-Sheet1-Unnamed_1
Caption: Click here for additional data file
Genes (19): POLD2, SMUG1, POLD1, POLD3, MUTYH, TDG, LIG3, APEX1, MBD4, POLD4, LIG1, XRCC1, OGG1, FEN1, NTHL1, POLB, MPG, CCNO, PCNA

Column: Table1.XLSX-Sheet1-Unnamed_2
Caption: Click here for additional data file
Genes (22): RPA3, H2AX, TDP1, RAD52, LIG4, RAD51, MDC1, PRKDC, BRCA2, BRIP1, BRCA1, RPA2, XRCC6, TP53BP1, RPA1, MRE11, XRCC5, ATM, XRCC4, LIG1, NBN, RAD50

Column: Table1.XLSX-Sheet1-Unnamed_3
Caption: Click here for additional data file
Genes (21): FANCE, ATM, USP1, UBA52, BRCA2, PALB2, BRCA1, RPS27A, FANCM, FANCD2, FANCG, FANCF, FANCB, ZBTB32, FANCL, ATR, UBE2T, FANCA, FAAP24, FANCC, FAAP100

Column: Table1.XLSX-Sheet1-Unnamed_4
Caption: Click here for additional data file
Genes (34): RPA4, RPA3, TP53BP1, RAD51C, NBN, TOP3A, SSBP1, POLD3, MRE11, MDC1, RAD54B, RAD52, RPA2, XRCC2, POLD4, RAD51, EME1, BRCA1, TOP3B, POLD1, RPA1, MUS81, RAD50, LIG1, ATM, RAD51D, H2AX, RAD54L, BRIP1, RAD51B, BLM, XRCC3, BRCA2, POLD2

Column: Table1.XLSX-Sheet1-Unnamed_5
Caption: Click here for additional data file
Genes (23): MSH6, RFC1, MSH2, POLD2, RFC4, RPA2, RFC3, LIG1, POLD1, SSBP1, RPA3, MSH3, POLD3, RPA4, EXO1, MLH1, POLD4, PCNA, RPA1, RFC5, MLH3, PMS2, RFC2

Column: Table1.XLSX-Sheet1-Unnamed_6
Caption: Click here for additional data file
Genes (48): GTF2H1, ERCC5, CCNH, PCNA, GTF2H2, GTF2H4, RFC2, RFC3, GTF2H3, POLR2I, POLR2E, DDB2, POLR2G, DDB1, POLR2B, POLR2H, POLD4, POLE2, POLR2J, RFC5, POLD3, RAD23B, RPA1, RPA3, ERCC8, MNAT1, ERCC6, ERCC1, LIG1, POLD2, POLR2D, ERCC4, CDK7, ERCC2, RPA2, ERCC3, TCEA1, POLR2C, POLR2F, RFC4, POLR2K, POLR2L, XPA, POLR2A, XPC, XAB2, POLE, POLD1

Column: Table1.XLSX-Sheet1-Unnamed_7
Caption: Click here for additional data file
Genes (13): FEN1, XRCC4, XRCC6, RAD50, LIG4, POLM, DNTT, XRCC5, PRKDC, MRE11, NHEJ1, POLL, DCLRE1C

Column: Table1.XLSX-Sheet1-Unnamed_8
Caption: Click here for additional data file
Genes (34): SUB1, PMS2, RAD23A, PURB, HMGB2, WBP11, MSH2, ERCC1, TERF2IP, RPA1, RAD51, HNRNPA2B1, PCBP1, RAD23B, POT1, RPA4, RPA2, MSH3, HNRNPA1, IGHMBP2, ERCC5, TREX1, ERCC4, XPC, RAD51AP1, TP53, PURA, RPA3, FUBP1, HNRNPDL, YBX1, RBMS1, MLH1, TERF2

Column: Table1.XLSX-Sheet1-Unnamed_9
Caption: Click here for additional data file
Genes (144): RBMS1, TDG, NBN, PCBP1, GTF2H2, BRIP1, CCNH, RPA2, FANCB, RFC1, RAD54B, APEX1, MSH6, POT1, DDB2, ERCC5, FANCM, XRCC6, GTF2H1, BRCA2, RAD23B, POLD2, ERCC6, ERCC4, XRCC1, MBD4, RAD54L, FANCF, RAD50, H2AX, TDP1, POLR2L, MLH3, BRCA1, POLR2K, PALB2, WBP11, ATR, MRE11, RFC5, XRCC3, FUBP1, FAAP24, GTF2H3, FANCC, RPA1, RAD51AP1, SSBP1, UBA52, HMGB2, EME1, POLE2, PCNA, CDK7, RPA3, MNAT1, TP53, PRKDC, RPA4, NTHL1, IGHMBP2, POLR2G, MSH3, CCNO, POLR2B, FANCA, POLR2F, XAB2, RFC2, PURA, FANCD2, TOP3A, PURB, ZBTB32, HNRNPDL, TREX1, RPS27A, POLR2A, POLR2E, RFC3, XRCC2, RAD23A, DDB1, RAD51D, EXO1, RAD51, OGG1, POLR2J, ERCC2, PMS2, RAD51C, TERF2, POLD1, SUB1, ERCC8, LIG3, FEN1, TP53BP1, LIG1, NHEJ1, POLE, POLM, RAD51B, POLD4, LIG4, POLR2I, POLB, XRCC5, MLH1, FANCG, MUS81, DCLRE1C, ERCC3, TCEA1, DNTT, SMUG1, MPG, FANCE, TERF2IP, HNRNPA2B1, MSH2, UBE2T, XRCC4, POLD3, BLM, RAD52, GTF2H4, POLR2D, YBX1, POLR2H, TOP3B, MDC1, FAAP100, RFC4, XPC, ERCC1, USP1, POLL, POLR2C, HNRNPA1, XPA, ATM, MUTYH, FANCL
